Gene lists read by software from the paper's tables and supplementary files (Rummagene). Names were converted to human gene symbols, whatever the organism studied; row order is not kept.

Genes (66): CD5L, KRT2, APOE, F11, FBLN1, CFHR5, DBH, F12, MST1, ITIH4, C5, KRT6A, GPLD1, APOD, ITIH2, SAA1, A2M, CNDP1, SERPINF2, PGLYRP2, FETUB, SERPIND1, CFI, KRT1, AGT, CAT, PI16, F2, GGH, HP, AFM, SERPINC1, APOB, ABI3BP, FGG, CPN2, C4BPA, SERPINA7, GSN, CFB, HBZ, APOA1, C1S, PLG, ITIH3, CFHR1, CP, CA1, HPX, HBD, HRG, CLU, PROS1, FCN2, C1R, PROZ, C2, CFH, FN1, C3, SERPINA1, LCP1, C4A, C9, ALB, AMBP
Column: pr4c00399_si_003.xlsx-Supplementary_Table_S2-Unnamed_2; pr4c00399_si_003.xlsx-Supplementary_Table_S2-Unnamed_3; pr4c00399_si_005.xlsx-Supplementary_Table_S4-Supplementary_Table_S4_The_differential_biomolecules_of_PSD_that_involved_in_enrichment_analysis_of_KEGG_database

Genes (67): CAT, HPX, C2, C4BPA, KRT6A, ID1, FETUB, APOE, HBZ, SERPINA7, APOD, KRT1, ALB, ITIH3, F2, KRT2, GGH, PLG, A2M, CFHR5, LCP1, HP, C1S, ABI3BP, SAA1, GSN, C5, CFI, GPLD1, CPN2, PI16, F12, CA1, SERPINF2, APOB, PROS1, PROZ, CP, DBH, SERPINA1, AFM, SERPINC1, FGG, CD5L, CNDP1, HRG, FN1, C3, ITIH2, FCN2, C1R, CFB, HBD, ITIH4, AGT, SERPIND1, C9, F11, CLU, PGLYRP2, AMBP, FBLN1, CFHR1, CFH, C4A, MST1, APOA1
Column: pr4c00399_si_005.xlsx-Supplementary_Table_S4-Unnamed_1

Genes (8): GPLD1, APOE, AGT, CA1, CFHR5, CPN2, A2M, FGG
Column: pr4c00399_si_006.xlsx-Sheet1-Supplementary_Table_S5_The_P_values_and_R2_of_correlation_heatmap_of_differential_biomolecules_and_protein_S

Paper: PMC11460325
